Paper: PMC11148803
Gene lists read by software from the paper's tables and supplementary files (Rummagene). Names were converted to human gene symbols, whatever the organism studied; row order is not kept.

Column: mmc1.pdf-0-Unnamed_1; mmc17.pdf-30-Unnamed_1
Genes (39): SPP1, CXCL10, IL1B, TREM2, CCL8, DUSP6, CTSL, SGK1, CCL4, ISG20, ARHGAP5, LPAR6, HLA-DRB1, OASL, RGS1, CXCL8, RSAD2, TNFAIP3, CD74, ABCA1, ADRB1, CCL3L1, SFI1, CCL2, CDKN1A, FCGR3A, IFITM2, FOS, PLEK, TREML1, ARL4C, RNF121, CCL3, UBE2L6, IER2, HLA-DQA1, NFKBIA, SLA, CADM1

Column: mmc1.pdf-1-IFI44; mmc17.pdf-31-IFI44
Genes (43): CREG1, IFIT2, TGFBI, MX1, IFIT1, VCAN, C1QB, TRPM2, OAS2, TMEM176B, CCRL2, HSPA8, MRC1, TTR, SELPLG, HLA-DQB1, LGALS3BP, NGRN, APOBEC3G, MARCO, RETN, OAS1, FCN1, PSMB9, C1QC, IFITM1, CD300LF, ISG15, MYL9, SAMD9L, MS4A4A, APOE, SERPINB1, IFI44L, CLEC4D, MS4A6A, S100A9, IFNGR1, S100A12, F13A1, SIGLEC1, S100A8, IFIT3

Column: mmc1.pdf-2-DDX60; mmc17.pdf-32-DDX60
Genes (35): CXCL11, CD14, CD63, GNG11, CD86, RPLP1, FABP4, FGL2, CCL18, ALOX5AP, B2M, GP9, ZBP1, FKBP5, CAPN3, SELL, RBP4, TUBB1, IFIH1, PTPRC, HSP90AB1, UBB, HSPA6, FCGR3B, ARRDC4, CCL7, MS4A7, HPGD, CSF3R, NME1, GDPD3, IFI27L2, PF4, CD84, CTSB

Column: mmc10.xlsx-Table_S9-Table_S9_CSF_proteins_measured_using_aptamers_related_to_Figures_3_and_4
Genes (30): CXCL1, IFIH1, CCL22, IFI16, CXCL8, CRP, CCL18, CXCL10, CXCL14, IFNA6, IFNA14, CCL20, IFNA21, CCL2, IFNA5, CCL13, GRN, CCL7, IFIT2, CCL3L1, IFNA10, CXCL9, IFIT3, CCL24, IFNA2, IFNA4, FAS, CCL3, IFNA16, IFNA1

Column: mmc10.xlsx-Table_S9-Unnamed_1
Genes (28): IFNW1, IFNLR1, IL21, IL17C, IL1B, IFNG, IFNL4, IFNL2, IFNL1, IFNB1, IL26, IFNA7, IL31, IL17F, IGSF11, IL4, IL10, IL22, IFNGR1, IL2, IFNA8, IL15, IFNE, IFNL3, IL17A, IL27, IL13, IL6

Column: mmc10.xlsx-Table_S9-Unnamed_2
Genes (29): TNF, ISG15, TLR10, TNFAIP8, IRF9, TNFRSF10B, IRF4, TLR3, IRF6, IRF3, IRF5, PSMB9, MX1, TNFRSF11B, IRF2, IRF1, NEFL, TNFAIP6, TLR1, TNFAIP3, TNFRSF11A, TLR2, IRF8, SPP1, TNFRSF10A, TLR4, IL7, IL9, TLR5

Column: mmc10.xlsx-Table_S9-Unnamed_3
Genes (28): TNFRSF10D, TNFRSF18, TNFSF14, TNFRSF17, TREM1, TNFRSF21, TNFRSF9, TNFRSF19, TNFSF15, TRADD, TNFRSF8, TNFRSF13C, TNFSF11, TNFRSF4, TNFRSF6B, TNFRSF14, TNFSF4, TNFSF18, TRAF4, TNFSF13B, TNFRSF12A, TNFSF8, TNFSF9, TNFSF10, TRAF1, TREM2, CHI3L1, TNFSF12

Column: mmc12.xlsx-Summary_PASC-CI_vs_HC_p_0_001-Data_S2_Pseudo-bulk_analysis_of_PASC-CI_vs_HC_related_to_Figure_2
Genes (84): TCF4, LZTFL1, MAFB, RND3, C3orf62, NUP42, FARP1, NDUFV2, FBXL18, MDC1, PMAIP1, KRT1, CH25H, UBXN2B, CSF1, GTF2B, HSPB1, SORBS3, SERTAD2, RBL2, HES4, CYTIP, ZBTB10, CCN4, HES1, C1QC, REX1BD, PDGFA, HLA-DQB1, PMEPA1, SRGN, GABARAPL1, ARRDC3, TCERG1, NAGK, SUPT5H, NRIP1, ING1, TBCC, CCK, WDR41, NPIPB15, GSN, LDLR, AK5, CASP3, ID2, PPP1R15A, ST8SIA1, CD8A, PPM1N, SLC25A1, IER5, SMAD2, CEP120, SLC1A3, CLTA, MRC1, TMIGD3, RBM4, TCHH, U2AF1, HBA1, ASAP1, HBG2, TUBB2A, NINJ1, APOE, TRIM11, NISCH, CADM1, PLEK, CPQ, PELI1, RAB11FIP1, FAM153A, BAG3, BBX, FADS1, SNRNP35, GNAQ, NF2, USP8, TIMM50

Column: mmc16.xlsx-Persistent_vs_HC-Unnamed_1
Genes (40): HBA1, IER5, MS4A6A, TUBB2A, CH25H, EIF4E2, ID2, HSPB1, CALHM6, VMO1, LDLR, BAG3, GZMB, SRGN, CD8A, SOCS1, HAUS2, SPRY2, MYH11, NPIPB15, H4C1, KRT1, ACTB, PLEK, CPQ, MRC1, PMEPA1, RBM3, ACAT2, PELI1, UBASH3B, CPVL, RPL3, GABARAPL1, ASB2, GNLY, CADM1, PDPN, TMIGD3, KLF6

Column: mmc16.xlsx-Improving_vs_HC-gene
Genes (52): NUP42, EMP3, SMARCD3, FAM32A, ZNF773, PPM1N, GNAQ, RIOK2, TCHH, NEXN, VIL1, SHF, HLA-DQA2, CEP120, MDC1, NINJ1, PPP1R15A, AFF3, SMAD2, USP49, PGS1, ARL4C, IFIT2, SUPT5H, TOMM40L, CHST12, PHB2, ASAP1, CD58, RSL1D1, TRIM11, KCND3, MT-ND5, FCGR1A, MMP19, FOXN2, PPP2R5E, RRP1, AK5, CLTA, CYTIP, TIMM50, GAS2L3, ZNF439, SDHA, SNCA, CASP3, TNFSF18, CYBC1, CYB5D2, RAB11FIP1, BBX

Column: mmc16.xlsx-Persistent_vs_Improving-gene
Genes (12): JUP, FCN1, H1-3, HBA2, HAUS2, FN1, SUMO4, CD1C, AFF3, TAP1, IFI27, SMARCD3

Column: mmc17.pdf-3-CD3E
Genes (6): HOPX, GNLY, FLT3, CST7, CD8B, KLRB1
